Gene lists read by software from the paper's tables and supplementary files (Rummagene). Names were converted to human gene symbols, whatever the organism studied; row order is not kept.

Genes (80): ADGRB2, ADORA2A, AGRN, AJAP1, ANKRD60, ANP32B, ASGR2, ASPNAT, BCL2L11, BEST4, C1QL1, CCDC61, CD276, CDH2, CERS1, CORO6, CPAMD8, CR1, CXXC5, CYP2F1, DGKZ, DNM3, DPP6, DUOXA2, EGR3, F2RL3, FGF19, FIGN, FOXC1, FRMD4B, GALNT13, GATA4, GIMAP6, GNA11, GNB4, H2AC25, H2BC9, H4C6, HHEX, HMGB2, HOXA6, HOXA9, HOXC10, KLHL6, LBH, LDHB, LHX2, LRRC7, LRRFIP1, MECOM, MEIOC, MREG, MROH6, NCR2, NDRG4, NDUFB9, NPBWR1, OR1F1, OTX1, PLEKHA6, PPM1N, PPP1R21, PRR16, PSTPIP1, PTGER4, RGS1, RUBCN, SATB2, SEPTIN9, SPINK2, SWSAP1, TBX2, TFR2, TJP2, TLR5, TLX1, TNIK, TRIM40, UBD, ZFP64
Column: 12916_2026_5032_MOESM2_ESM.docx-1-Associated_Gene

Paper: PMC13621659
